Paper: PMC8375061
Gene lists read by software from the paper's tables and supplementary files (Rummagene). Names were converted to human gene symbols, whatever the organism studied; row order is not kept.

Column: 13073_2021_951_MOESM1_ESM.xlsx-Table_S1-Table_S1_Transcripts_identified_to_be_differentially_expressed_between_normal_and_GERD_esophageal_samples_using_DESeq2
Caption: accounting for same variables as above, with the strongest differences observed for disease (Pseudo-F: **1**)  Additional file 1: Table S1. Transcripts differentially expressed between normal and GERD samples. Table S2. Transcripts differentially expressed between normal and MET samples. Table S3. Pathway analysis of differentially expressed transcripts. Table S4. Genes identified with possible differences in splicing events. Table S5. Intron retention and exon skipping events found between disease groups. Table S6. Circular RNAs tested for differential prevalence within disease groups. Table S7. Gene fusion events identified within the esophageal samples. Table S8. Per taxa differences between saliva and esophageal samples. Table S9. Per taxa differences between normal and GERD esophageal samples. Table S10. Per taxa differences between normal and MET esophageal samples. Table S11. Per taxa differences between normal and disease esophageal samples. Table S12. MINE analysis between Campylobacter and transcripts. Table S13. MINE analysis between Campylobacter iOTU36 and transcripts. Table S14. Conservation of proteins unique to GS1 C. concisus isolates. Table S15. Proteins unique to C. concisus ESOS44-1. Table S16. Differential expression between control and Campylobacter ESOS13-1. Table S17. Differential expression between control and Campylobacter ESOS14-1. Table S18. Differential expression between control and Campylobacter ESOS18-1. Table S19. Differential expression between control and Campylobacter ESOS33-1. Table S20. Differential expression between control and Campylobacter ESOS44-1. Table S21. Differential expression between control and Campylobacter ESOS44-4
Genes (10): GASK1B, MS4A2, CDH26, EGR1, KRT14, APOBEC3A, KRT16, FREM2, DUSP6, KRT17

Column: 13073_2021_951_MOESM1_ESM.xlsx-Table_S5-Unnamed_8
Genes (7): TSLIG2, PLD3, GSTM4, ST7L, ERI3, CDC42BPB, RUSC1

Column: 13073_2021_951_MOESM1_ESM.xlsx-Table_S16-Table_S16_Transcripts_identified_to_be_differentially_expressed_between_control_non-infected_and_Campylobacter_ESOS13-1_using_DESeq2
Genes (13): TRAPPC9, SRP19, TNFAIP2, MANBA, CCL20, PTX3, TAP2, COQ2, PRR5-ARHGAP8, ETS1, CXCL1, ICAM1, MSH5

Column: 13073_2021_951_MOESM1_ESM.xlsx-Table_S17-Table_S17_Transcripts_identified_to_be_differentially_expressed_between_control_non-infected_and_Campylobacter_ESOS14-1_using_DESeq2
Genes (78): PHLDA1, TNIP1, TNFAIP2, LIF, IL6, KLF4, PLK2, DST, PHLDB2, STC2, IL1A, CDV3, USP34, MAFF, TIPARP, ETS2, ETS1, COL8A1, VEGFA, BCL3, NFKBIE, HSPA8, CCL20, IRF1, CHAC1, PPP1R15A, DLC1, ERRFI1, TNFAIP3, CISD2, MKNK1, MANBA, BACH1, HBEGF, CXCL1, JDP2, CCL2, DARS2, CSF3, FGFBP1, CXCL3, SGPP2, CEBPD, IL33R, AMOTL2, GADD45B, NFKBIA, EGR1, RBM14-RBM4, EDN1, CCN1, ICE1, IRAK2, KLF6, ICAM1, CD274, DGCR6, PRR5-ARHGAP8, ATF4, CDKN1A, RND3, IL1B, CCN2, CD9, CXCL2, CXCL8, NFE2L2, DUSP5, S100A4, GTF3A, TNFRSF10D, SCAP, TXNIP, S100A6, GET1, ZFP36L1, PSMB9, PRKD1

Column: 13073_2021_951_MOESM1_ESM.xlsx-Table_S18-Table_S18_Transcripts_identified_to_be_differentially_expressed_between_control_non-infected_and_Campylobacter_ESOS18-1_using_DESeq2
Genes (42): CXCL8, NFKBIA, RPL15, ICAM1, CSF3, CXCL1, PRR5-ARHGAP8, CLK2, DDX19A, C1R, ADAMTS9, MANBA, TNIP1, NME1-NME2, C4A, CCDC88A, CXCL3, NFE2L3, F8A3, ETS1, SDC4, RPS18, CCL2, PTX3, RPL39, CXCL6, UBE2T, SULT1A3, ZDBF2, TXNRD1, TAF9, SMN2, TNFAIP3, CCL20, PGK1, TNFAIP2, AHDC1, TICAM2, IL1A, SGPP2, TRANK1, GTF2H2C

Column: 13073_2021_951_MOESM1_ESM.xlsx-Table_S19-Table_S19_Transcripts_identified_to_be_differentially_expressed_between_control_non-infected_and_Campylobacter_ESOS33-1_using_DESeq2
Genes (44): CD59, BCAR1, MAP9, ACACA, KCNN4, BASP1, CCL2, YBX3, PRPF8, CXCL1, MANBA, TAP2, TNFAIP2, GPHRB, CEBPB, ABCC4, GPI, CHCHD10, ST20-MTHFS, JUND, HARS2, BRD2, CCL20, ABR, MAML1, DYNC2H1, BCL2L2-PABPN1, CSF3, S100A6, TLR4, JTB, ICAM1, MARCKS, CXCL8, CITED4, LRBA, CEBPD, IER5, TMEM158, NR2F1, PTX3, DYNC1H1, MEX3D, ZBTB9

Column: 13073_2021_951_MOESM1_ESM.xlsx-Table_S20-Table_S20_Transcripts_identified_to_be_differentially_expressed_between_control_non-infected_and_Campylobacter_ESOS44-1_using_DESeq2
Genes (30): MANBA, CSF3, CLK2, VEGFA, GTF2H4, CXCL8, IGSF8, RBM14-RBM4, TNIP1, H4C15, NR2F1, CHAC1, PIGN, IL6, CXCL2, ABHD16A, URGCP-MRPS24, COQ2, CXCL1, ATF4, PPARG, TNFAIP2, CCL2, IL1A, LIF, EGR1, PRR5-ARHGAP8, ICAM1, PAM16, POLD4

Column: 13073_2021_951_MOESM1_ESM.xlsx-Table_S21-Table_S21_Transcripts_identified_to_be_differentially_expressed_between_control_non-infected_and_Campylobacter_ESOS44-4_using_DESeq2
Genes (997): WDCP, ARFGAP1, SDC4, ENTPD7, IGFBP1, THAP11, COQ10B, CCND1, SPEN, ATF4, EMP1, KDM6B, MID1IP1, FST, ANO6, OSMR, TAX1BP1, ARMC6, FBRS, EIF5, PARP10, GEM, SLC38A2, RBM39, KLF3, HSPH1, FBXL14, RND3, PDLIM1, HIVEP2, IMPDH1, IRF2BPL, C1orf116, NR4A2, CIBAR1, CTNNA1, MED13, PPP4R1, CCNL1, KCNJ14, WEE1, FNDC3B, JADE3, TENT5A, HGS, TROAP, GSPT1, USP53, PTGS2, SLC37A2, PHLDA1, TIMM10B, ZNF609, ITPRID2, ARHGEF3, CXCL1, TMBIM6, CDKN1A, PTPRE, NRP2, TP53BP2, P2RY11, AURKA, SOWAHC, FOXJ2, MAN1A1, RNASEH1, PILRB, FHIP2B, SGTA, RARA, PRPF38B, PABPC1L, DNAAF2, CDCA8, TTC14, CSF2, CA2, MAT2A, CASP2, PTPN1, CREB5, MCM2, SLC7A2, GTF3C5, HDGFL2, TRIM52, AP1G2, C2orf68, KRI1, SMC4, NAV1, WWC2, CAMSAP2, PHACTR3, COQ8A, CALU, KMT2E, IER5, ZGPAT, DBF4B, PSRC1, LAPTM4B, RALA, NUAK2, CD151, BCL2L2-PABPN1, LUC7L3, FOXA1, DUSP1, CDCA2, ZNF780A, PCDH1, EARS2, FKBP15, PLAUR, SQLE, SYDE1, ZNF526, RECQL5, ACIN1, STC1, DYRK3, CENPE, WDR5, KRT8, HOXB3, EIF1, CNPY2, RNF19B, CLINT1, NAPRT, SLC35E2B, MASTL, PANX1, USP12, NOG, ITGA6, CDC42EP4, STK17B, NEIL1, NEDD9, ARC, APBB3, ARHGDIB, PDE4D, TRA2A, TNFSF15, SLC25A25, DDX11, KLF16, TBC1D13, IL1A, TMED10, ZFP36L2, PIP5K1A, ARRDC4, KCMF1, NOL8, RBM25, UBE2M, TPPP3, URB1, FN1, MKRN2, NF1, F3, ENC1, CPSF4, EPOP, PRPF39, CDC25A, CPD, FLI1, KIF20B, ATP2B1, PPP4R3A, ARHGEF39, CCNF, SHFL, AHDC1, TMOD3, COL8A1, NR3C1, TMEM139, LMNA, SEC24A, YRDC, CSF1, CCAR2, HOXB6, MGAT2, RCOR1, MBNL1, TMEM158, ZNF341, PAK2, MGAT4B, TBC1D3L, RESF1, CXCL5, CLDN1, COQ9, PLEKHG6, MET, GET1, SERTAD3, JUND, AGO2, FAM43A, TBC1D2, GATA6, TCIM, MBNL2, EHMT1, IL6, SOCS3, FECH, PRKCH, CXCL8, DCAF4, MEF2A, NME1, BASP1, CCN3, IQGAP3, NFE2L3, CCDC85B, B3GNT5, OGDH, KDM2A, RIC8A, CAPRIN2, TOB2, JUN, GFPT2, RREB1, RRP1, EFNA1, NCEH1, PEDS1-UBE2V1, SETD4, ARGLU1, KLF6, KIF18B, CDYL, MAP4K5, SNU13, DUSP10, C6orf141, OGG1, S1PR3, TPX2, SRSF6, FSTL1, CSF3, TAOK2, NOCT, BRD10, FCHSD1, RAC1, MEX3C, ZSWIM6, KIF22, ZNF141, MAFG, PELI1, PRXL2C, CHD2, CARD10, HDAC6, IQCN, LMO7, CEP250, TOPORS, CCDC137, HDGF, AFAP1L2, NFATC2, MAST4, IER2, FMC1-LUC7L2, RBBP6, ANKZF1, CLDND1, SCLY, ZC3H12C, SGK1, SKI, VCAM1, CCDC9B, POLR1F, KAT6A, PER2, BCL6, OGA, ZBTB38, PIGN, SIX1, TRAM2, SIX4, ZXDB, LHFPL2, PEAR1, TSC22D2, ALS2CL, GRWD1, PLEKHJ1, RIN1, CHMP1B, LIMS2, FOS, TRAIP, NDUFA9, SLC38A1, UBE2G2, SCAF4, ZNF587B, LRRC14, DSP, ITGAV, CDH1, TNFRSF10B, VPS26B, TES, PTGER4, CPEB2, TTC31, FGFBP1, PMEPA1, KLF9, NLE1, RASA3, PYGB, ROR1, KRT16, SAP30BP, STAT6, TLNRD1, DUSP16, RIOX2, CLDN11, CHMP6, MUTYH, NEK6, NUP98, TIAM2, PTX3, RASD1, ARL14, ETV3, CLK4, HARS2, MAFB, PER1, SERPINB5, RASSF8, RGCC, SON, SERPINE1, DACT2, GPRC5A, FBXO9, TUBGCP6, CASC3, KANSL3, SDR16C5, NAA40, MAFK, XRCC5, CRIP2, ARFRP1, TNFRSF10D, MMP19, BRD8, SRRT, TAF11, ANXA2, SCML1, PXMP4, SMG5, PIM3, AKAP12, MTSS1, GCH1, AP3D1, PIM1, WAPL, MEX3D, CCN1, AVPI1, SRGAP2B, B4GALT1, INTS6, SLC39A13, CDKL5, MEPCE, SRSF5, RDH10, CC2D1A, RGS4, SHISA2, GEMIN4, TNFAIP3, ZFP36, ATG4B, CEBPD, CDCP1, ECT2, JUNB, SERPINB2, KIAA1586, HBEGF, SIAH2, SELENOI, PIAS3, UXS1, GNAS, ZFP36L1, HSPA8, KCNK1, ZBTB7A, PPP1R15A, KIF20A, THBS1, RRAD, ZC3HAV1, LRRC61, MCL1, PKN3, PTK6, ADAT3, FOSL1, RBMS2, NFKBIA, MUCL3, CD55, IRS2, MXD3, KCTD14, ACP6, DYNC1H1, TCF12, PRIM1, CD44, ELP6, TOB1, DCBLD2, MXD1, COQ2, MCM5, FAT1, B3GNT7, HERC4, SLC20A1, INHBA, POP1, FHL3, PMPCA, DDX21, RALGDS, RSAD1, GOLGA8B, RANGAP1, PTMS, NOL6, UNC119B, ATP2A2, KLF2, CDKN2C, PTPRJ, KYNU, RHOB, BAZ1A, DDX42, NPC1, OSR2, HEXIM1, CXCR4, ENGASE, KLHL21, PDZD8, SLC26A6, ZNF512B, LAMB3, TSC22D3, KIAA0040, SGMS2, LRATD2, L3MBTL2, TIPARP, SOX4, RBMX, UBC, TM4SF1, ANKRD17, OGT, TIPE1, ANKFY1, CDK5RAP3, ZRANB2, SET, DNMBP, CSRNP2, ODC1, FRMD8, RELB, WDFY1, ELMO3, RC3H2, NKRF, EGR4, C3orf52, NR2F2, AP3M2, E2F3, SOX7, INCENP, DTX4, VHL, HS3ST1, ZNF707, BCOR, KTN1, RAPH1, OTUD1, ST3GAL1, MTERF1, TOGARAM1, XRRA1, RFX2, SRSF7, CNOT8, IDS, EED, ETS1, PTHLH, ZFAND5, PPTC7, PXN, NCOA7, SLC52A3, ITFG2, ATF3, SGPP2, DCP1A, MMP14, STRN3, ZNF664, BHLHE40, AREG, CKAP2, YBX3, JRK, WWP2, TAB1, SLC4A7, NSUN5, RAB6A, ANXA1, FDX1, CSRNP1, PADI1, LOC102724159, EP300, PLK1, CCL2, SKIL, H2BC5, PPARD, NRIP1, BCL7B, ZBED6, SLC17A5, ZMYM3, LAMA3, TXLNA, RBBP8, HIVEP1, POLDIP3, LIF, AHR, BTG2, FILIP1L, C11orf96, AP5Z1, CCDC68, ARSJ, WWTR1, PPID, SRRD, CHD1, HARS1, DIO2, PDS5A, RBM12, RUNX1, ELL2, SIRT1, SNX8, HMGCR, ARID1A, ARFGAP2, ADGRF1, CSTF3, ARRDC2, PPP1R15B, MIDEAS, LATS1, PLK3, BTBD19, ETS2, GPSM2, ANKRD1, TRIB1, TFAP2A, CCDC71L, TICAM1, SPATA13, TBC1D8, AGAP1, CCL20, RSRC2, MN1, BMP4, CITED2, TXNIP, SACK1D, MAP2K3, CEMIP2, AP1S3, NBPF15, NAB2, KIF2C, IKBKB, UQCC1, DENND2B, PRKCA, HMGB2, ING1, PNRC1, VIPR1, MAFF, ARAP1, ESPL1, IL33R, SERTAD2, TGIF2, BIRC3, NAMPT, NKAPD1, NFKBIB, TMF1, RBSN, FAM156A, SIK1, IL6R, RHPN2, NID2, YWHAG, NEURL1B, CDC42EP3, ADAMTS9, MFSD2A, ABCC4, SDHC, EGR2, C19orf25, FKBP4, RHBDF1, RGMB, DNAJB1, VCAN, TENT4A, HJURP, DUSP5, NAXD, ARAP3, BMP2, ADGRE5, TRIM59, CD59, ECHDC2, ZNF45, COMMD5, SEPTIN11, MYADM, CD2BP2, TEDC2, MARCHF9, CLCF1, YBX1, FZD8, HNRNPU, SPC24, IRF2BP2, ENAH, RIN2, ADPRHL1, PBRM1, UHRF1, MUS81, ABCC3, KIAA1549, CLK3, FADD, CDCA3, IL1B, POLR1G, RLF, ZEB2, PRAG1, PEX11B, RGS2, DELE1, CIRBP, ARHGEF18, ICAM1, LBH, CSTF2T, GSK3B, TEAD1, AGAP9, LCA5, YWHAQ, REL, BCL3, AMIGO2, NCBP2, NDRG1, NISCH, ARID5B, SRD5A1, LATS2, ZC3H12A, MAML2, MSTO1, UGCG, FGFR1OP2, DIP2B, CGAS, DGCR8, GOLPH3, APOL2, FERMT2, EREG, STC2, CEBPB, SH2D2A, SUGP1, SNX21, RTL10, SMAD3, NME1-NME2, CDK10, GPBP1, TGFB1I1, ERF, GDF11, LRCH1, RPGR, HNRNPUL2, SMOX, DPH1, ZBTB21, EGLN1, TENT5C, ATP1B1, TUBA1A, FSTL3, SERTAD1, PIP4K2B, ALG11, MTHFD1, CMTR1, CNTROB, SPSB2, SLC2A3, ABHD2, ATXN7, CHST11, TACSTD2, C21orf58, JAG1, SERPINB8, HNRNPLL, LAMC2, CD9, INSIG1, TNS2, LOC102724428, TRPM7, USP32, LONRF1, HLX, NCDN, TMEM39A, PRMT7, IKBKG, INPP1, PCED1A, LDLR, LPIN1, TENT4B, NAT9, MIDN, RHOT2, BACE2, IRAK2, KLF4, CDCA5, PCF11, MTUS1, CDH2, UPF1, EGR3, CRLF3, EGR1, TRAF2, ANKRD12, MYO9B, LITAF, CPEB4, ITGA2, LTO1, HIPK1, BTG1, HPS4, ITGA5, SAMHD1, TMEM248, ANKRD28, TBC1D2B, DSG2, PTPN11, ABCD4, TNFAIP2, ABI3BP, AFF4, HIPK3, MBP, FHL2, FOSL2, NAB1, CLK1, ARRDC3, FUT1, ZNF628, AJUBA, UBL4A, AP1M1, DDHD1, JMJD1C, RNF145, GTSE1, RFX1, THSD4, SAMD4A, UBTF, TSC22D1, GLS, SOX17, ITGB8, IMP4, OSBPL7, CRKL, SOCS6, PDP1, RCAN1, VIM, TUFT1, XBP1, EIF4G2, TPPP, DUSP12, NPIPA1, DUSP7, JTB, SLC12A2, WNK1, PLEKHA1, MSL1, POLE, FOXD1, CXCL2, PPP1R10, SLC26A2, FRMD4B, FAM107B, RAD9A, LAMC1, EVPL, SH3BP2, NFIL3, ZNF544, RANBP9, IGFBP3, HAS3, GATD1, ZBTB43, SPRY2, CXXC1, SERPINE2, KLF5, PICALM, AKIRIN1, FAM13B, IL11, SPAG9, PPIL2, SUSD6, EIF4A1, BAG1, NCOA3, ZNF512, CXCL3, RAB11FIP1, TRIM38, PLCG1, KRT10, SMO, B4GALT5, GADD45B, CBL, TAGLN2, PRICKLE2, ZNF217, EIF1B, GTPBP2, PPIE, CYTH3, SAT1, TMED7-TICAM2, MTF1, KANK2, TUT1, OSR1, NFE2L2, RBM10, ANKRD10, PCYT2, EVA1C, PLCB3, HMGCS1, G2E3, HAS2, CYB561D1, CDC25B, PHF20, ZWINT, NUP153, DUSP4, ZCCHC3, GOLGA8A, AMOTL2, NFYA, TNFRSF11B, IFRD1, CHCHD10, ACAD8, G0S2, CDCA7, EAF1, LUC7L2, CCDC97, SLC22A5, ANKRD40, HIF1A, LYAR, LPCAT4, TGIF1, HDAC7, PLEKHA6, FOXO1, PIF1, NR4A3, RAE1, CAMK2N1, BCL2L1, LMNB1, AKAP13, BLOC1S2, SF3B1, RRAS2, MAPK6, NFKBIZ, ZNF740, SLK, THBD, ZBTB11, PYGO2, CD83, TPST2, FOSB, NR4A1, FBXO33, CCNL2
